Paper: PMC10357728
Source: Rummagene, which extracts columns of genes from supplementary tables. Genes are given as human symbols even where the study used another organism, and not in the table's order.

Column: 13578_2023_Article_1080.pdf-5-Unnamed_2
Genes (6): CNN2, PNPLA6, PTPN22, SERPINB9, SMYD2, UHRF1
